Paper: PMC6141862
Source: Rummagene, which extracts columns of genes from supplementary tables. Genes are given as human symbols even where the study used another organism, and not in the table's order.

Column: main.nxml--Unnamed_2
Caption: 4 show the descriptive outputs of the measures of independent and dependent variables while **Table 5**  Standardized regression weightsPSCSRLRGROARKS
Genes (5): CALR, RELN, AR, C4A, CS
